Paper: PMC11879102 (part 1 of 2)
Source: Rummagene, which extracts columns of genes from supplementary tables. Genes are given as human symbols even where the study used another organism, and not in the table's order.

Column: supplementary_table_2_bbaf078.xlsx-Effect_targets_of_XKA-Supplementary_Table_2_The_effect_targets_of_XKA_for_treating_type_2_diabetes_predicted_by_the_DETP_module
Genes (2110): A1CF, AAK1, ABCA1, ABCA7, ABCC4, ABCC5, ABCD3, ABCG2, ABCG8, ABI3BP, ABL2, ABTB1, ACAA1, ACAN, ACE2, ACLY, ACO2, ACSL3, ACSL4, ACTA2, ACVR1, ACVR1C, ACVR2B, ACVRL1, ACY1, ADAD1, ADAMDEC1, ADAMTS5, ADAMTSL3, ADAR, ADARB2, ADCY7, ADGRA3, ADGRF5, ADGRG5, ADGRL1, ADGRL4, ADH6, ADK, ADRA2A, ADSL, AFF4, AFG2B, AFG3L2, AFP, AGPAT1, AGPAT2, AHCY, AHR, AIFM1, AIMP2, AK2, AK7, AKAP1, AKAP11, AKAP13, AKAP8, AKAP8L, AKR1A1, AKR1D1, AKT2, AKT3, ALDH1A3, ALDH3A1, ALDOC, ALG5, ALMS1, ALOX15B, ALPK1, AMHR2, ANGPTL2, ANGPTL4, ANKRD11, ANKRD22, ANKZF1, ANO1, ANP32E, ANPEP, ANXA5, ANXA9, AP3B1, APC, APCDD1, APCS, APEX1, APOA5, APOBEC3G, APOBEC3H, APOBR, APOLD1, AQP9, AR, ARAF, ARAP1, AREG, ARF4, ARF6, ARFIP2, ARFRP1, ARG2, ARHGAP15, ARHGAP24, ARHGAP26, ARHGAP27, ARHGAP30, ARHGAP35, ARHGDIB, ARHGEF5, ARID1A, ARIH2, ARL1, ARL17A, ARL17B, ARL3, ARL5C, ARPC1A, ARRDC5, ARSG, ART3, ART4, ASAH1, ASAP1, ASAP2, ASCC3, ASCL4, ASF1A, ASH1L, ASL, ASMTL, ASNSD1, ASPH, ASPHD1, ASRGL1, ATAD2, ATF1, ATF2, ATF7, ATG16L1, ATG16L2, ATG4A, ATG5, ATG7, ATP1A2, ATP1A3, ATP1A4, ATP1B1, ATP1B3, ATP1B4, ATP2A2, ATP2B1, ATP5F1B, ATP5IF1, ATP5PD, ATP6AP1, ATP6V1A, ATP6V1C1, ATP7A, ATP9A, ATP9B, ATR, ATRIP, ATXN7L2, AURKAIP1, AXL, AZGP1, B4GALNT1, B4GALT3, BACH1, BAD, BAP1, BARD1, BAX, BCAR3, BCCIP, BCKDHA, BCL2L14, BCL3, BCL6, BCL7B, BCL7C, BCL9L, BCLAF1, BEND3, BEST1, BHLHE40, BID, BIK, BIN1, BIN2, BIRC5, BLM, BLOC1S1, BLZF1, BMAL2, BMF, BMPR1B, BNIP2, BOP1, BPHL, BPI, BRD2, BRD3, BRD3OS, BRD8, BRF2, BRINP3, BRPF3, BRSK1, BTBD8, BTG1, BTG2, BTG3, BTK, BTN2A1, BTN2A2, BTN3A1, BTN3A2, BTNL2, BUB1, BUD31, C1QB, C1S, C1orf162, C2CD4A, C2CD5, C3orf62, C4A, C4BPA, C5orf58, C7, CABIN1, CACNG2, CACNG3, CAD, CALCR, CALM2, CALU, CALY, CAMK1G, CAMK2A, CAMK2B, CAMK2D, CAMK2G, CAMKK2, CAMKV, CAMP, CAND2, CANX, CAPNS2, CAPSL, CARMIL2, CASK, CASP14, CASP6, CASP8, CAT, CATSPER4, CBFA2T3, CBLC, CBLL2, CBX7, CCDC116, CCDC134, CCDC150, CCDC158, CCL19, CCL2, CCL20, CCL22, CCL28, CCL7, CCN1, CCN2, CCN3, CCNA1, CCNB2, CCNG1, CCNT1, CCNT2, CCT8, CD200R1, CD247, CD276, CD2AP, CD300E, CD300LD, CD300LF, CD33, CD36, CD3G, CD47, CD48, CD5, CD70, CD72, CD74, CD83, CD84, CD9, CDC25A, CDC37, CDC42SE1, CDC45, CDCA8, CDHR4, CDK10, CDK11B, CDK12, CDK14, CDK19, CDK7, CDK9, CDKN2C, CDX2, CEACAM1, CEACAM20, CEACAM3, CEACAM6, CEBPB, CEBPG, CEP170, CEP55, CEP72, CERK, CERS1, CERS3, CERS4, CERS6, CES2, CFAP20, CFD, CFH, CFHR5, CFP, CGA, CGAS, CGRRF1, CHAF1B, CHGA, CHKB, CHLSN, CHMP6, CHP1, CHRAC1, CHRNA2, CHRNG, CIITA, CILK1, CIMAP1C, CIT, CKMT1B, CKS2, CLCF1, CLCN5, CLDN11, CLEC12A, CLEC2D, CLEC4A, CLEC4E, CLEC7A, CLEC9A, CLIC3, CLK2, CLN3, CLOCK, CLP1, CMTM7, CNPY3, CNTN1, CNTN3, CNTN4, COG2, COG4, COL13A1, COL4A4, COL4A5, COMMD7, COPB2, COQ6, COX5B, COX6B1, COX6B2, COX6C, COXFA4, CP, CPD, CPEB4, CPS1, CPSF4, CPZ, CR2, CRABP1, CREB3, CREB3L2, CRHR1, CRIP2, CRKL, CRTAP, CRTC3, CRY1, CSAD, CSF3R, CSNK1D, CSNK1G2, CSNK2A2, CTBP2, CTDSP1, CTF1, CTHRC1, CTLA4, CTNNBIP1, CTPS1, CTRB1, CTRB2, CTSA, CTSH, CTSW, CTTN, CUL2, CX3CL1, CXADR, CXCL10, CXCL12, CXCL2, CXCL8, CXCL9, CXXC5, CXorf65, CYB561D1, CYB5D1, CYP17A1, CYP20A1, CYP2A13, CYP2C18, CYP2F1, DALRD3, DAPK1, DBH, DBI, DCAF13, DCAKD, DCLK3, DCLRE1B, DCPS, DCST1, DCUN1D4, DCXR, DDB1, DDI2, DDOST, DDX1, DDX49, DDX5, DECR1, DEF8, DEFB106B, DEFB4A, DGKA, DGKE, DGKZ, DHH, DHRS4, DHX29, DHX57, DICER1, DIDO1, DIO1, DIPK1A, DLC1, DLD, DLG5, DLGAP5, DLL4, DLX1, DLX2, DLX6, DMBT1, DMRT1, DMRTA1, DNAAF9, DNAJA3, DNAJC2, DNM1L, DNM2, DNMT3B, DNTTIP2, DOCK10, DOCK2, DOCK7, DOK4, DPEP2, DPEP3, DPH2, DPY30, DPYSL3, DR1, DRAP1, DRC8, DRD4, DROSHA, DSCAML1, DSE, DTHD1, DTX2, DUOX1, DUOX2, DUOXA1, DUSP1, DUSP11, DUSP28, DYRK2, DYRK3, E2F3, E2F5, E2F7, EBF3, ECD, ECE2, ECSIT, EDEM1, EDIL3, EDN1, EED, EEF2, EFHC1, EFNA3, EGR2, EHMT2, EIF2AK3, EIF2B4, EIF2S2, EIF3H, EIF3J, EIF4A2, EIF4E3, EIF4G1, EIF4H, ELF3, ELF4, ELK3, ELK4, ELL3, EML4, EMP1, ENOPH1, ENOSF1, ENPP2, ENTPD1, ENTREP3, EPB41L2, EPB41L4B, EPHA6, EPHA8, EPHB6, EPOP, EPRS1, EPSTI1, EPX, ERBB3, ERBIN, ERCC6L, ERGIC2, ERI1, ERMAP, ERN1, ERN2, ERO1A, ESAM, ESRRA, ETV5, EVI2A, EVL, EXO1, EXOC2, EXOC3, EXOSC4, EXOSC8, EXT1, EZH1, F13A1, F5, F7, FABP1, FABP6, FADS1, FADS3, FAIM, FAIM2, FAM47E, FANCA, FANCF, FANCL, FASTKD1, FAU, FBLIM1, FBLN2, FBN1, FBXL12, FBXL13, FBXL4, FBXO15, FBXO21, FBXO28, FBXO3, FBXO7, FBXW11, FBXW7, FCER2, FCGR2A, FCN1, FCRL5, FDFT1, FEZ2, FFAR1, FGB, FGF9, FHIP1A, FHL2, FJX1, FKBP3, FKBP4, FKBP5, FLI1, FMR1, FNTA, FOXA3, FOXF2, FOXM1, FOXO1, FOXP1, FOXQ1, FRAT1, FRAT2, FRMD6, FRS2, FST, FTL, FURIN, FUS, FUT2, FXR2, FXYD2, FZD4, FZD5, FZD7, G0S2, G6PC1, G6PD, GAB2, GABPB2, GABRA4, GABRA6, GABRG3, GABRP, GADD45B, GALC, GALK1, GAMT, GAPT, GAS2L1, GATAD1, GATM, GBP1, GCAT, GDI1, GEM, GEMIN2, GET3, GFOD2, GFRA1, GGA2, GGH, GGPS1, GGT7, GHR, GHSR, GIMAP7, GLI1, GLI2, GLI3, GLIPR1, GLOD4, GLP1R, GLS, GLTP, GLYATL1, GLYATL2, GMPPB, GMPR, GNAI1, GNE, GNG8, GOLGA2, GP2, GP6, GP9, GPATCH8, GPD1, GPHN, GPN1, GPR101, GPR132, GPR148, GPR152, GPR153, GPR34, GPR35, GPR37, GPR78, GPR87, GPRC5C, GPX7, GRAMD2A, GRHL1, GRIK2, GRIK4, GRIK5, GRK1, GRM3, GRM4, GRM7, GRM8, GRN, GSK3A, GSPT1, GSPT2, GSS, GSTA2, GSTA3, GSTM4, GSTO1, GTF2B, GTF2F1, GTF2H3, GTF3C2, GUCY1A2, GUK1, GZMH, GZMK, H1-5, H2AC11, H2AC6, H2BC11, H3C2, H3C8, H4C9, H6PD, HAO1, HAPLN2, HARS1, HAVCR1, HAX1, HBE1, HCAR2, HCFC2, HCST, HDAC1, HDAC10, HDAC2, HDAC3, HDAC4, HDAC5, HDAC6, HDAC7, HDAC8, HDAC9, HDC, HEATR9, HECW2, HEPACAM, HEPACAM2, HESX1, HGS, HIC2, HIF1AN, HIF3A, HINFP, HIPK1, HIPK2, HIPK3, HIPK4, HIVEP3, HK1, HK2, HK3, HKDC1, HLA-DMB, HLA-DPB1, HLA-DQA2, HLA-DRB1, HLA-DRB5, HLX, HMGB1, HMGB2, HMGCL, HMGCS2, HMGN3, HMGN4, HMMR, HMOX1, HNF1A, HNF4A, HNRNPAB, HOMER2, HOOK2, HOPX, HOXA5, HOXB4, HOXB5, HOXC4, HOXC9, HPS1, HRAS, HSBP1, HSD11B2, HSD17B11, HSD17B3, HSD17B7, HSF1, HSP90AB1, HSPBAP1, HTATIP2, HTR4, HUS1, HYAL1, IARS1, IBTK, ICAM1, ICAM2, ICMT, ID3, IDH2, IDH3A, IDH3B, IDH3G, IDI2, IFI27, IFNA1, IFNA16, IFNA8, IFNAR2, IFNGR1, IFNL3, IGDCC4, IGF1R, IGF2, IGF2R, IGFBP4, IGFBP5, IGFN1, IGSF3, IKBKE, IKBKG, IKZF5, IL13, IL13RA1, IL13RA2, IL15, IL17RA, IL18, IL18BP, IL18RAP, IL1R1, IL1RAPL1, IL20, IL27RA, IL2RA, IL2RG, IL33, IL33R, IL4I1, IL4R, ILKAP, IMPA2, ING3, INPP5A, INPPL1, IP6K2, IQANK1, IQCN, IQGAP1, IQSEC1, IQSEC3, IRF3, IRF4, IRF5, IRF8, IRF9, IRGC, IRGM, IRS1, IRS2, ISG20, ISL1, ITFG1, ITGA1, ITGA2, ITGA3, ITGA6, ITGA8, ITGAM, ITGB5, ITLN1, ITM2A, ITPKC, ITSN1, IVD, JADE1, JADE3, JAK3, JAM3, JAML, JAZF1, JMJD7-PLA2G4B, JPT2, JUP, KANSL1, KAT8, KCNE1, KCNE2, KCNE4, KCNK1, KCNK13, KCNMA1, KCNMB2, KCNMB3, KCNN3, KCNQ4, KCNS2, KCNS3, KCNT1, KCTD3, KCTD5, KDM1B, KDM2A, KDM4E, KDM5A, KDM5B, KDM6A, KDM8, KIF13B, KIF21A, KIF2B, KIF2C, KIF3A, KIF5B, KIRREL1, KLF12, KLF2, KLHDC9, KLHL28, KLHL34, KLRC4, KLRD1, KLRG1, KMO, KMT2A, KMT2D, KMT5A, KMT5C, KPNA7, KRAS, KREMEN1, KRT7, KRTAP5-2, KRTAP5-9, KTN1, KYNU, L3MBTL3, L3MBTL4, LACC1, LAGE3, LARS1, LARS2, LATS1, LATS2, LBP, LDHA, LDLRAD3, LEP, LEPR, LGALS16, LGR6, LHX8, LILRA1, LILRA2, LILRA4, LILRB5, LIM2, LIMA1, LIME1, LIMK1, LIMS1, LMCD1, LMNA, LMNB2, LMO1, LMO4, LPAR2, LPAR4, LPAR5, LPAR6, LPXN, LRP1, LRP10, LRP5, LRPAP1, LRPPRC, LRRC18, LRRC25, LRRC37A, LRRC45, LRRC4C, LRRC8C, LRRIQ3, LRRK1, LRRK2, LRRTM4, LSM5, LSM6, LSM7, LSP1, LST1, LTA, LY75, LY9, LYAR, LYN, LYPD6B, LZIC, LZTR1, LZTS3, MAD2L1BP, MAFF, MAGEA10, MAGEA9, MAGED1, MAMLD1, MANBA, MANSC1, MAP2K3, MAP2K4, MAP3K11, MAP3K15, MAP3K21, MAP3K5, MAPK10, MAPK4, MAPK7, MAPK8, MAPKAP1, MAPKAPK2, MAPKAPK5, MARK2, MARK4, MARS2, MAST1, MAT2A, MATN3, MBD3, MBD6, MBNL1, MBNL2, MC4R, MCCC1, MCCC2, MCF2L, MCM10, MCM3, MCM4, MCM8, MCOLN2, MCTP2, MCTS1, MDN1, ME3, MECP2, MED11, MED12, MED12L, MED14, MED6, MED7, MEF2A, MEF2B, MEGF9, MELK, MEOX1, MERTK, METAP2, METRN, METTL1, METTL4, MFAP4, MGAT4A, MGST1, MGST2, MID1, MIEF1, MKKS, MKNK2, MLEC, MLKL, MLLT6, MMP14, MMP19, MMP23B, MMP28, MMP7, MMP8, MNAT1, MOCOS, MOG, MORF4L1, MPI, MPIG6B, MPL, MPP1, MPV17, MPZ, MPZL2, MRGPRF, MRGPRX1, MRGPRX4, MRPL15, MRPL18, MRPS18A, MS4A10, MS4A2, MS4A7, MSH6, MSI2, MSL3, MSMO1, MSRA, MSTO1, MSX2, MTA2, MTERF3, MTFR1, MTHFR, MTMR3, MTOR, MUC20, MVP, MX2, MXD4, MXI1, MYBL2, MYBPC3, MYC, MYCBP, MYDGF, MYL9, MYLK4, MYO3A, MYO5A, MYOM3, MYRF, MZB1, NACA2, NAGLU, NANOG, NAP1L1, NAT10, NAT8, NBAS, NBPF15, NCBP1, NCBP2, NCBP2AS2, NCKAP1L, NCOA4, NCOR2, NCR1, NCR3, NDFIP2, NDRG1, NDUFA12, NDUFA13, NDUFA7, NDUFAF4, NDUFB1, NDUFB10, NDUFS4, NDUFS8, NEK10, NEK11, NEK5, NEK7, NEU1, NEURL3, NEXN, NF1, NF2, NFAT5, NFATC3, NFYB, NHP2, NICN1, NIFK, NIM1K, NINJ1, NIPBL, NLRC3, NLRP3, NME1-NME2, NME4, NME8, NME9, NMT1, NOBOX, NOD1, NOD2, NONO, NOSIP, NOTCH1, NOX1, NOX3, NPC1, NPC1L1, NPRL2, NPSR1, NR0B1, NR0B2, NR5A1, NRBF2, NRBP2, NRG1, NRIP1, NRK, NRP1, NRXN1, NSDHL, NSF, NT5C2, NT5C3A, NT5E, NTRK2, NUAK2, NUCKS1, NUCLEOLIN, NUDT6, NUF2, NUMA1, NUP42, NUP54, NUP62, NUP93, NUTM2A, NXF1, NXPH4, OAS1, OAS3, OAT, OAZ2, OGDH, OGFOD1, OGT, OIP5, OLFM4, OLIG3, OPRD1, OPRK1, OPRL1, OPRM1, OR10V1, OR10Z1, OR2G6, OR5B21, ORM1, ORMDL1, ORMDL2, ORMDL3, OSM, OTC, OTUD3, OXGR1, OXSR1, P2RX1, P2RY11, P2RY12, P2RY13, P2RY6, PABPC1, PAFAH1B1, PAK2, PAK4, PAK5, PALS1, PANK3, PAPSS1, PAQR7, PARP4, PARPBP, PATL1, PBK, PBX2, PCCA, PCDH17, PCDHGB1, PCGF1, PCGF2, PCGF5, PCLO, PCNA, PCNX3, PCSK7, PDCD10, PDCD1LG2, PDE4DIP, PDE6A, PDGFB, PDGFC, PDHA1, PDIA2, PDIA5, PDIK1L, PDK1, PDK3, PDPN, PDXK, PDXP, PELO, PEMT, PEX12, PFDN2, PGBD1, PGK2, PGRMC1, PHACTR1, PHF2, PHF21B, PHF23, PHGDH, PHKA1, PHLDA1, PHLDA2, PHTF2, PHYH, PI16, PI4K2A, PI4KB, PIAS1, PIAS2, PIGBOS1, PIGH, PIGW, PIH1D1, PIK3CA, PIK3CB, PIK3CD, PIK3CG, PIK3R4, PIK3R6, PILRB, PIM1, PIP5K1A, PITPNA, PITX1, PKHD1L1, PKIB, PKLR, PKN3, PKP1, PLA1A, PLA2G1B, PLA2G2A, PLAAT4, PLD4, PLEKHG3, PLK2, PLK3, PLOD2, PLS1, PM20D1, PMF1, PMM2, PMPCB, PMVK, PNKD, PNPLA3, POLD4, POLE3, POLG2, POLH, POLR1B, POLR2A, POLR2I, POLR3C, POLRMT, POM121L2, POP4, POR, PPARD, PPARG, PPARGC1A, PPFIA1, PPIB, PPIL2, PPIP5K2, PPM1D, PPP1CA, PPP1CC, PPP1R8, PPP2CA, PPP2R3A, PPP3CA, PPP3CC, PPP3R1, PPP4C, PPT1, PRAF2, PRAG1, PRAM1, PRB3, PRCC, PRDM4, PRDM5, PRDX4, PREB, PREX2, PRKACB, PRKAG1, PRKAG2, PRKCZ, PRKD1, PRKD3, PRKRA, PRM2, PRMT5, PROKR1, PROS1, PRPF4, PRPF6, PRPS1L1, PRPS2, PRPSAP2, PRR5L, PRSS2, PRSS8, PSAP, PSEN1, PSENEN, PSG11, PSG2, PSG3, PSMB1, PSMB10, PSMB5, PSMB9, PSMC5, PSMD10, PSME1, PTGDR, PTGER1, PTGER2, PTGER3, PTGER4, PTGFR, PTMS, PTPN12, PTPN14, PTPN2, PTPN5, PTPRCAP, PTPRJ, PTS, PUDP, PUM3, PURG, PUS10, PVALEF, PXN, PXYLP1, PYCR1, PYGL, PYGM, QKI, QRSL1, RAB11A, RAB21, RAB3GAP1, RAB7A, RAD1, RAD18, RAD50, RAE1, RAF1, RAI2, RALA, RALB, RAP1GDS1, RAPH1, RAPSN, RASGEF1B, RASGRP3, RASSF5, RBBP8, RBFOX2, RBKS, RBL2, RBM10, RBM26, RBM8A, RBMS1, RBMS3, RBMX, RBP1, RCAN1, RCC1, RCOR3, RCSD1, RECQL4, RETREG3, RFX3, RFXANK, RFXAP, RGL4, RGS1, RGS13, RGS8, RGS9, RHEB, RHEX, RHOA, RHOBTB3, RIOK2, RIPK3, RIPK4, RLBP1, RLF, RNASEH2A, RNASEL, RNF10, RNF11, RNF14, RNF145, RNF19B, RNF20, RNF213, RNF40, RNF5, RNMT, RNPS1, ROBO1, RORA, RPA4, RPF1, RPL10L, RPL11, RPL13, RPL13A, RPL15, RPL19, RPL23, RPL23A, RPL26L1, RPL3, RPL37, RPL37A, RPL7, RPL8, RPS13, RPS14, RPS15A, RPS16, RPS17, RPS2, RPS3, RPS6KA1, RPS6KA5, RPS6KB1, RPS6KB2, RPS7, RPS9, RRM1, RRM2, RRP12, RRP15, RRP8, RSAD2, RSKR, RSL1D1, RSL24D1, RSPH1, RSPRY1, RSU1, RTEL1, RTL8C, RTN2, RUNX1T1, RUNX2, RUVBL2, RXYLT1, RYBP, S100A12, S100A13, S100A2, S100B, S1PR4, SAA1, SAA2, SAMD4A, SAP18, SAP30, SATB1, SBK1, SBK2, SBK3, SCAF8, SCNM1, SDC2, SDF2, SDK1, SDK2, SEC14L2, SEC16A, SEC23IP, SEL1L3, SEMA3G, SEMA4G, SERPINA12, SERPINA7, SERPINB2, SERPIND1, SERPINE2, SET, SETDB2, SF3A2, SF3B1, SFPQ, SFRP1, SFTPD, SGCB, SGK1, SGK2, SGPP2, SH2B3, SH3BGRL2, SH3BP5L, SHANK3, SHC1, SHOX2, SHPK, SIGLEC7, SIGLEC9, SIK2, SIM2, SIPA1L1, SIPA1L3, SIRPB2, SIRT2, SIRT5, SIRT6, SIT1, SIX2, SIX4, SKAP2, SKIC8, SLA, SLAMF1, SLC11A2, SLC13A2, SLC15A1, SLC16A3, SLC1A5, SLC25A1, SLC25A22, SLC25A24, SLC25A6, SLC26A1, SLC28A2, SLC29A1, SLC29A2, SLC2A4, SLC30A8, SLC32A1, SLC39A14, SLC47A1, SLC4A2, SLC50A1, SLC5A1, SLC5A11, SLC6A13, SLC75A1, SLC7A1, SLC7A2, SLC7A4, SLC7A7, SLC8A1, SLC9A4, SLFN12L, SLIRP, SLK, SLX4, SMAD2, SMAD3, SMAD4, SMAD7, SMARCA2, SMARCAD1, SMARCAL1, SMARCD1, SMARCD2, SMG1, SMG7, SMOX, SNAPC1, SNAPC4, SNF8, SNRK, SNRPA1, SNRPD1, SNU13, SNX13, SNX16, SOAT1, SOCS1, SOCS2, SOD1, SOD2, SORBS2, SP110, SP140, SP2, SP3, SPAAR, SPAG7, SPAG8, SPATA19, SPATA33, SPATC1, SPIC, SPINK1, SPINK4, SPMIP7, SPR, SPTBN1, SREK1, SRF, SRGN, SRM, SRP14, SRRT, SRSF2, SRSF8, SS18L1, SSB, SSBP4, SSTR1, SSTR2, SSTR3, SSX2, ST3GAL5, ST6GALNAC1, STAB1, STAC, STAC2, STAC3, STAG2, STAM, STAMBP, STAMBPL1, STARD3, STAT1, STAT2, STAT5B, STATH, STH, STIL, STK11, STK16, STK17B, STK24, STK3, STK32B, STK32C, STK33, STK39, STMN1, STMN4, STRN4, STUB1, STX1A, STX1B, SUCLA2, SUPT16H, SUPV3L1, SYK, SYN2, SYNE2, SYPL2, SYT11, TAAR1, TAB2, TAB3, TACC3, TACR2, TADA1, TAF15, TAF1B, TAF5L, TAOK2, TARS1, TAS1R2, TASP1, TBC1D15, TBL1XR1, TBPL1, TBX21, TCEAL3, TCEAL4, TCF12, TCF7, TCN2, TCTN1, TDG, TDRD12, TEK, TET1, TEX2, TFAP4, TFDP2, TFEC, TGDS, TGIF2, TGIF2LY, THADA, THAP8, THBD, TIMD4, TIMM17B, TIMM23, TIMM9, TIPARP, TIPIN, TK1, TKFC, TLE1, TLE2, TLE3, TLK2, TLR1, TLR10, TLR5, TLR7, TLR9, TLX3, TM9SF2, TMC6, TMCO1, TMEM117, TMEM174, TMEM259, TMEM82, TMEM89, TNFAIP1, TNFAIP3, TNFRSF10B, TNFRSF11B, TNFRSF12A, TNFRSF17, TNFRSF19, TNFRSF8, TNFSF10, TNFSF13, TNFSF13B, TNFSF18, TNIK, TNK1, TNK2, TNP1, TOMM5, TOMM70, TOP2A, TOP2B, TOX2, TOX4, TP53BP2, TP53RK, TPM3, TPM4, TPR, TPRKB, TRAF1, TRAPPC13, TRERF1, TREX1, TRIM2, TRIM27, TRIM29, TRIM32, TRIM33, TRIM38, TRIM61, TRIM62, TRIM73, TRIO, TRIP10, TRIP13, TRMT1, TRPA1, TRPM8, TRPV3, TRRAP, TSEN2, TSN, TSPAN10, TSPAN14, TSPAN3, TSPAN32, TSPO, TSSK3, TSSK4, TTC3, TTC38, TUBA1B, TUBA3C, TUBA8, TUBB1, TUBB4A, TUFM, TUT1, TUT4, TWIST1, TWIST2, TXNDC9, TXNIP, TXNRD3, TYK2, U2AF1, UBA1, UBA3, UBA52, UBA7, UBAC2, UBAP1, UBC, UBE2A, UBE2D3, UBE2L3, UBE3B, UBL5, UCN2, UGT1A3, ULK4, UNC119, UNC5C, URB2, USF2, USP1, USP12, USP16, USP2, USP39, UTP11, VAMP3, VAPA, VAV3, VDAC2, VDR, VEGFA, VEGFB, VEGFD, VHLL, VN1R5, VPREB3, VPS13B, VPS41, VPS45, VRK1, VRK2, VSIG10, VSTM1, VSTM4, VTI1A, WARS2, WASHC5, WDFY4, WDR37, WDR4, WDR5, WDTC1, WEE2, WIF1, WIPF2, WIPI1, WNK1, WNK3, WNT1, WNT3, WRAP53, WRN, WWOX, WWP2, WWTR1, XCL2, XKR8, XPA, XPC, XPO7, XPR1, XRN1, YAF2, YAP1, YBX1, YBX3, YES1, YRDC, ZACN, ZBTB16, ZBTB22, ZBTB7A, ZC3H7B, ZEB2, ZER1, ZFAND6, ZFHX4, ZFP1, ZFP2, ZFP36L1, ZFPM2, ZFX, ZHX2, ZKSCAN1, ZKSCAN2, ZKSCAN4, ZMAT3, ZMYND11, ZNF10, ZNF100, ZNF133, ZNF136, ZNF140, ZNF165, ZNF18, ZNF195, ZNF20, ZNF202, ZNF205, ZNF22, ZNF23, ZNF257, ZNF26, ZNF263, ZNF273, ZNF280B, ZNF30, ZNF318, ZNF320, ZNF329, ZNF350, ZNF354A, ZNF367, ZNF37A, ZNF385A, ZNF385B, ZNF404, ZNF428, ZNF430, ZNF433, ZNF449, ZNF460, ZNF462, ZNF483, ZNF490, ZNF501, ZNF502, ZNF510, ZNF517, ZNF518A, ZNF525, ZNF529, ZNF530, ZNF536, ZNF555, ZNF556, ZNF569, ZNF57, ZNF570, ZNF572, ZNF592, ZNF596, ZNF608, ZNF610, ZNF611, ZNF653, ZNF658, ZNF668, ZNF669, ZNF671, ZNF683, ZNF684, ZNF689, ZNF692, ZNF695, ZNF747, ZNF764, ZNF785, ZNF786, ZNF792, ZNF80, ZNF827, ZNF83, ZNF831, ZNF98, ZNRD2, ZPBP2, ZXDC

Column: supplementary_table_2_bbaf078.xlsx-Effect_targets_of_disease_model-The_effect_targets_of_the_disease_model
Genes (1577): AAK1, AAMP, AASS, AATF, ABCA1, ABCA6, ABCA7, ABCB1, ABCB5, ABCC4, ABCF2, ABHD6, ABL2, ACACB, ACADS, ACD, ACKR1, ACLY, ACO1, ACOX1, ACSL4, ACVR1, ACY1, ADA2, ADAM10, ADAM30, ADAM8, ADAR, ADARB2, ADGRD1, ADGRF5, ADGRG5, ADIPOR1, ADORA2B, ADRA1B, ADRA2A, AFDN, AFF4, AFP, AGL, AHCY, AICDA, AIFM1, AIM2, AK2, AKAP1, AKAP13, AKAP8L, AKR1A1, AKR1B10, AKR7A2, AKT2, AKTIP, ALAS1, ALDH1A1, ALDH1A3, ALDH3B1, ALDH6A1, ALDOA, ALPG, AMD1, AMHR2, AMPD1, ANKRD37, ANP32E, ANPEP, ANXA5, ANXA7, ANXA9, APBB1IP, APC, APCS, APEX1, APOE, APOL1, APRT, AQP9, AR, AREL1, ARF6, ARFRP1, ARHGAP24, ARHGAP25, ARHGAP26, ARHGAP9, ARHGEF25, ARHGEF5, ARID3A, ARIH1, ARL1, ARL17A, ARL17B, ARMC5, ARNT2, ARPC1A, ARRDC5, ARSI, ASF1B, ASMTL, ASPHD1, ATF4, ATG16L1, ATG7, ATP1A1, ATP1A2, ATP1A3, ATP1A4, ATP1B1, ATP1B2, ATP1B3, ATP1B4, ATP2A2, ATP5IF1, ATP6AP1, ATP6V0C, ATP6V1A, ATP6V1D, ATP9B, ATR, ATXN7L2, AURKAIP1, AZIN2, B4GALNT1, B4GALT4, BACC1, BAK1, BBC3, BCAS3, BCKDHA, BCKDK, BCL11A, BCL7C, BCL9, BCLAF1, BECN1, BEND3, BEST1, BHLHE40, BHMT, BID, BLM, BMF, BMPR1B, BMX, BRAP, BRD1, BRD2, BRD7, BRD8, BRF2, BTG1, BTK, BUD31, C1QB, C3orf62, C5orf58, C6, C8orf44-SGK3, CABIN1, CAD, CALCR, CALM1, CALM2, CALU, CALY, CAMK1D, CAMK2B, CAMK2G, CAND2, CANX, CAPSL, CARD6, CASK, CASP8, CAT, CATSPER3, CBLB, CBLL2, CBR3, CBX2, CCDC116, CCL11, CCL20, CCL3, CCM2L, CCN5, CCNA1, CCNC, CCP110, CCR8, CD180, CD1E, CD200, CD2BP2, CD300E, CD300LB, CD3E, CD52, CD53, CD55, CD70, CD83, CDC25A, CDC37, CDC42EP5, CDC45, CDH3, CDIPT, CDK11A, CDK11B, CDK13, CDK19, CDK5, CDK5R2, CDON, CDR2L, CDX2, CEACAM20, CEACAM3, CEACAM7, CEBPA, CEBPB, CEBPD, CEP43, CEP83, CERK, CERS3, CERS6, CERT1, CES2, CFHR5, CFI, CGAS, CHD3, CHD4, CHEK1, CHI3L2, CHIA, CHIC2, CHN1, CHRAC1, CHRFAM7A, CHRM1, CHRM2, CHRM4, CHRNA1, CHRNA7, CHRNB1, CHRNE, CHST2, CHSY1, CIITA, CILP, CILP2, CIMAP1C, CIP2A, CKMT2, CLASRP, CLCF1, CLCN2, CLCN7, CLDN11, CLDN18, CLDND1, CLEC1A, CLEC4C, CLEC4D, CLEC7A, CLIC3, CLNK, CLOCK, CMTM7, CNOT8, CNTFR, CNTN5, COBL, COL4A2, COL4A4, COMMD7, COQ6, COX6C, COXFA4, CP, CPD, CPSF4, CR2, CREB3L4, CRELD2, CRHR1, CRIP2, CRKL, CRTAP, CRYBB1, CRYZ, CSF1R, CSF2RB, CSF3R, CSNK1G3, CSRP1, CST3, CTDSP1, CTHRC1, CTNNAL1, CTNND1, CTNS, CTRB1, CTSD, CXADR, CXCL5, CXCR3, CXXC4, CYB561D1, CYB5R3, CYP11B2, CYP1A1, CYP2B6, CYP2C8, CYTH1, DAGLA, DALRD3, DAPK1, DAPK2, DAPK3, DBH, DBI, DCP1A, DCTN6, DDB1, DDB2, DDIT3, DDOST, DDX10, DDX39B, DDX49, DDX51, DEFB4A, DGKA, DGKB, DGKE, DGKI, DGKQ, DHRS3, DHRS9, DHTKD1, DIPK1A, DIS3, DKC1, DKK1, DLGAP5, DLL1, DLX1, DLX2, DLX6, DMAC2L, DMBT1, DMRT1, DNAJB5, DNAJB6, DNAJB9, DNAJC5B, DNASE2, DNPEP, DOCK10, DOCK7, DPEP3, DPP7, DR1, DRAM1, DRC8, DRD2, DRD3, DRD4, DRD5, DROSHA, DRP2, DSCAML1, DSE, DTYMK, DUOX2, DUOXA1, DUS3L, DUSP1, DUSP16, DUSP3, DUSP6, DVL3, DYRK4, E2F3, E2F5, E4F1, ECD, ECH1, EDEM2, EDN1, EEF2, EEIG1, EFHC1, EHD1, EIF4A2, EIF4E3, EIF4EBP1, EIF4EBP2, EIF4G1, EIF5A, ELAC2, ELF4, ELK3, ELK4, ELL3, ELN, EMP1, ENTPD1, EPB41L2, EPHA6, EPHX2, EPOP, ERBB3, ERCC6L, ERG, ERGIC1, ERH, ERI1, ERMAP, ERN2, ERO1A, ESPL1, ESRRA, EVI2A, EVL, EXOC1L, EXTL2, F11R, F12, F2RL1, F7, FADS1, FADS3, FAM220A, FAM3C, FANCA, FANCL, FARSB, FASLG, FASN, FAT1, FBLIM1, FBXL14, FBXL4, FBXO28, FBXO34, FBXO40, FBXO7, FBXW7, FCER1A, FCN1, FCRL6, FDXR, FECH, FEZ2, FFAR1, FFAR3, FGA, FGB, FGF2, FGG, FGR, FIS1, FJX1, FKBP4, FKBP9, FLAD1, FLCN, FN1, FNDC4, FOLH1, FOLR2, FOXA3, FOXD4L3, FOXJ2, FOXP1, FOXQ1, FRAT2, FRMD6, FRS2, FSCN1, FSD1, FST, FTL, FTSJ3, FURIN, FUS, FUT2, FUT3, FXR2, FXYD2, FZD10, FZD7, G0S2, G6PD, GABARAPL1, GABRA4, GABRA5, GABRB1, GABRD, GABRE, GABRG1, GABRG3, GABRP, GADL1, GALR1, GAMT, GANC, GARRE1, GATA6, GATAD1, GATAD2B, GCA, GCFC2, GDI1, GEMIN2, GET3, GFI1, GGH, GGPS1, GH1, GHR, GHSR, GINS2, GIPC1, GLDC, GLI1, GLI2, GLI3, GLIPR1, GLP1R, GLRA3, GLTP, GMDS, GNAQ, GNE, GNG12, GNMT, GOLGA5, GP6, GP9, GPD1, GPI, GPR101, GPR152, GPR153, GPR158, GPR176, GPR19, GPR31, GPR34, GPR35, GPR39, GPR78, GPRC5C, GPSM1, GPSM2, GPX2, GPX7, GRAMD1B, GRAP2, GRIA2, GRIK2, GRK1, GRK6, GRM3, GRM4, GRM6, GRN, GRPR, GSS, GSTA3, GSTA4, GSTT1, GSTZ1, GTF3C2, GUCY1B1, GUK1, GYG1, GZMB, H1-4, H2AC12, H2BC12, H6PD, HADH, HAL, HAPLN1, HAT1, HBEGF, HCAR2, HCFC1, HCFC2, HCK, HEPACAM, HIF3A, HIPK1, HK2, HK3, HLA-B, HLA-DMB, HLA-DPA1, HLA-DQA2, HLA-DQB1, HLA-DRB3, HMGB1, HMGB2, HMGCR, HOOK2, HOXA5, HOXB5, HOXD9, HPS1, HPS6, HRAS, HSD11B2, HSD17B7, HSD3B2, HSP90AA1, HSP90AB1, HSPB8, HTD2, HTR1A, HTR1B, HTR1D, HTR1E, HTR2A, HTR6, HTR7, HYAL1, IARS1, ICAM1, ICMT, IDI2, IFI27, IFIT2, IFNA17, IFNA21, IFNA5, IFNAR2, IFNL3, IGF1R, IGF2R, IGFBP2, IGFBP6, IGFN1, IHH, IKBKB, IKZF1, IKZF2, IL10RB, IL12RB2, IL17F, IL17RA, IL18, IL1B, IL21, IL2RA, IL2RG, IL33R, IL4, IL4R, IL5RA, ILK, INAVA, ING1, ING3, INPP5A, INSC, INSIG1, IQGAP1, IQSEC3, IRAG2, IRAK1, IREB2, IRF3, IRF4, IRF5, IRF9, ISLR2, ITFG1, ITGA2, ITGAE, ITGB1, ITGB1BP1, ITLN1, ITPKA, ITSN1, JADE1, JAK1, JAK2, JCHAIN, JMJD7-PLA2G4B, JOSD1, JPT2, JUP, KANSL1, KAT2A, KBTBD8, KCMF1, KCNA10, KCNA3, KCNAB2, KCNC1, KCND3, KCNE4, KCNG3, KCNH1, KCNH2, KCNK1, KCNMB2, KCNS2, KCTD17, KCTD3, KDELR2, KDELR3, KDM4B, KDM4C, KDM4D, KDM4E, KDM5A, KDM5C, KDM6A, KHDC4, KIF21A, KIF21B, KIF2C, KIF3A, KIF5A, KIRREL1, KITLG, KLF6, KLHDC2, KLHL28, KLHL3, KLHL34, KLHL6, KLHL7, KMT2C, KMT2D, KMT5C, KNDC1, KPNA7, KRAS, KRT19, KRT25, KSR2, KYAT3, L1CAM, LAMB2, LAMB3, LARP6, LARS1, LASP1, LATS2, LCE1B, LCK, LDHAL6B, LEP, LIF, LIMK2, LIN28A, LIPA, LMCD1, LMNA, LPAR1, LPAR3, LPXN, LRCH1, LRCH4, LRGUK, LRIT1, LRP12, LRRC41, LRRC4C, LRRC59, LRRC8C, LSM6, LSM7, LSP1, LTK, LYRM7, LYSMD1, LZTS3, MAFF, MAGEA9, MAGED1, MAGI1, MAMLD1, MAP2K3, MAP2K4, MAP2K5, MAP2K6, MAP3K10, MAP3K11, MAP3K14, MAP3K5, MAP3K7, MAP4K3, MAP7, MAPK1IP1L, MAPK4, MAPKAP1, MAPKAPK3, MBD6, MBNL1, MBOAT7, MBTPS1, MC4R, MECOM, MED12, MED28, MERTK, MFAP3, MFHAS1, MGAT2, MGP, MGRN1, MICALL2, MILR1, MKX, MLKL, MLXIP, MMAA, MMEL1, MMP17, MMP19, MMP3, MMP7, MNAT1, MOCOS, MORF4L1, MPEG1, MPI, MPP2, MPV17, MPZL2, MRGPRX1, MRPL19, MRPS16, MRTFA, MS4A1, MS4A2, MS4A5, MSH6, MSMO1, MT-ND1, MTA2, MTHFD2, MTMR3, MTOR, MTSS1, MVP, MXI1, MXRA5, MXRA8, MYBBP1A, MYBL2, MYC, MYEOV, MZB1, NAB1, NAB2, NADSYN1, NAMPT, NANOG, NAP1L1, NARS1, NAT1, NBDY, NBN, NBPF15, NCBP1, NCBP2, NCBP2AS2, NCKAP1L, NDFIP1, NDUFA1, NDUFA2, NDUFAF3, NDUFB2, NDUFC2, NDUFS2, NDUFV2, NEK11, NEK2, NEK5, NEK7, NEUROD4, NFIA, NFIL3, NFKB1, NFYB, NGF, NGFR, NICN1, NIFK, NIM1K, NINJ1, NIPBL, NKX2-3, NLRC3, NLRP3, NME6, NME9, NMRAL1, NMRK2, NNMT, NOBOX, NOL3, NOP10, NOS2, NOS3, NOX1, NOX3, NPAS3, NPBWR1, NPC1, NPDC1, NPRL2, NPSR1, NPTN, NPY5R, NQO1, NR0B1, NR0B2, NR1D2, NR1H4, NRBP2, NRG1, NRIP1, NRK, NRXN3, NTRK2, NUAK2, NUCKS1, NUDT6, NUMA1, NUP54, NUP93, NXPH4, OAS2, OAZ1, OAZ2, OBI1, OBSL1, OGFOD1, OGT, OLIG3, OPRD1, OPRL1, OR10Z1, OR2G6, OR2L13, OR2L3, OR5W2, ORM1, ORMDL2, ORMDL3, OSM, OSMR, OTC, OTUD7A, OVOL2, OXT, P2RY10, P2RY11, P2RY4, P2RY6, P3H1, P4HA1, P4HB, PA2G4, PABPC1, PACSIN1, PAK3, PAK4, PAM, PANK4, PARP1, PARP4, PAWR, PBRM1, PBX2, PC, PCDH17, PCGF6, PCK2, PCLO, PCNA, PCSK7, PCSK9, PDCD10, PDCD1LG2, PDE6A, PDE6B, PDGFC, PDHA1, PDILT, PDK3, PDS5A, PDX1, PDXP, PELI1, PELP1, PFDN2, PFKFB4, PGAP1, PGBD1, PGM2L1, PGRMC1, PHC3, PHF10, PHF2, PHF20L1, PHGDH, PHLDA1, PHYH, PIAS2, PIGK, PIGU, PIK3CA, PIK3CB, PIK3CG, PIK3R1, PIK3R4, PILRB, PIP5K1B, PIR, PKD2, PKLR, PKN1, PLA2G2E, PLA2G4A, PLA2G7, PLAUR, PLD1, PLEKHG3, PLEKHM2, PLK3, PLPBP, PLPP1, PLXND1, PMF1, PML, PMM1, PMM2, PMPCA, PMVK, PNKD, PNPLA3, POLE3, POLG, POLR2A, POLR2K, POLR3C, POLR3E, POLR3F, POLRMT, PON1, PON2, POPDC2, POU4F3, PPARG, PPIB, PPIP5K2, PPP1CA, PPP1CC, PPP1R15A, PPP1R16B, PPP2CA, PPP2R2A, PPP2R3A, PPP2R5C, PPP3R1, PPT1, PRAF2, PRAG1, PRAME, PRCP, PRDM5, PREX2, PRKACB, PRKCI, PRKCQ, PRKRA, PRMT5, PRMT8, PROCR, PRP4K, PRPF38B, PRPF6, PRPS1L1, PRR15L, PRSS2, PRSS36, PRSS8, PRTN3, PSAP, PSEN1, PSG9, PSIP1, PSKH1, PSMA1, PSMA3, PSMA5, PSMB1, PSMB10, PSMB2, PSMB5, PSMB9, PSMD8, PSMD9, PSME1, PSMF1, PTGFRN, PTMS, PTP4A1, PTPN14, PTPN2, PTPN21, PTPN4, PTPN5, PUF60, PVR, PXMP2, PYGL, QKI, QRICH1, QRSL1, RAB11FIP1, RAB33A, RAB3GAP1, RAC1, RAC2, RAD50, RAI14, RAI2, RALA, RAMP1, RAP1GDS1, RAPGEF4, RASGEF1B, RASGRP3, RASSF5, RAVER1, RB1, RBFOX2, RBM15B, RBM8A, RBP1, RBPJ, RC3H2, RCOR3, RDH14, REEP5, REG1A, RELA, RELT, RETREG1, RETREG3, RFX2, RFXAP, RGS2, RGS8, RHOA, RHOXF1, RIPK1, RIPK2, RIPK4, RLBP1, RNASE3, RNASEH2B, RNASEL, RNF145, RNF166, RNF43, ROR2, ROS1, RPF1, RPL10L, RPL11, RPL13A, RPL15, RPL19, RPL22, RPL23, RPL23A, RPL26L1, RPL3, RPL37, RPL37A, RPL7, RPL8, RPS15A, RPS2, RPS27A, RPS3, RPS6KA1, RPS6KA2, RPS6KA5, RPS9, RRM2, RRP12, RSBN1L, RSL24D1, RSU1, RTL3, RTN2, RTN4RL1, RUFY1, RUNX1T1, RUNX2, RUVBL1, RUVBL2, S100A11, S100A12, S100A2, S100B, S1PR2, S1PR5, SAFB, SAP18, SAP30, SATB1, SCARB1, SCML1, SCYL3, SEMA3D, SENP2, SERPINB2, SERPINB5, SESN1, SET, SETBP1, SETD1A, SETMAR, SF3B1, SFMBT1, SFRP1, SFTPD, SFXN1, SGPP2, SH3BGRL2, SH3RF2, SHANK2, SHANK3, SHC1, SIGIRR, SIGLEC12, SIK2, SIK3, SIM2, SIPA1L1, SIRPB2, SIRT2, SIRT3, SIRT6, SIT1, SKAP2, SLAMF1, SLAMF9, SLC11A2, SLC15A1, SLC16A14, SLC1A3, SLC1A6, SLC22A5, SLC25A1, SLC25A28, SLC25A6, SLC27A2, SLC29A1, SLC2A13, SLC2A5, SLC30A10, SLC30A3, SLC32A1, SLC36A1, SLC38A5, SLC39A14, SLC43A3, SLC47A1, SLC4A1, SLC5A1, SLC5A11, SLC5A3, SLC6A13, SLC9A1, SLFN12L, SLIRP, SLITRK6, SLK, SMAD4, SMAD6, SMAD7, SMARCA2, SMARCA5, SMARCD2, SMC4, SMIM26, SMOX, SNAPC1, SNAPC4, SNRPA1, SNRPD1, SNU13, SNW1, SNX20, SOAT1, SOBP, SOCS5, SOD1, SOD2, SORBS2, SP110, SP2, SPAAR, SPAG7, SPARC, SPATA31H1, SPATA4, SPDEF, SPHK1, SPIC, SPR, SPTAN1, SREBF2, SRGN, SRMS, SRPK2, SRRT, SRSF8, SS18L1, SSB, SSTR4, ST14, ST3GAL5, ST6GALNAC1, ST8SIA4, STAB1, STAT1, STIL, STK16, STK3, STK32A, STK33, STK35, STK36, STMN1, STX11, STX1B, STXBP1, SUGT1, SULT1E1, SYN2, SYNE2, SYNM, SYPL2, TAAR1, TAAR8, TAC1, TACC3, TADA1, TAF1, TAF6L, TANK, TAOK2, TARS1, TASP1, TBC1D7, TBX2, TBX21, TCEAL3, TCF12, TCF25, TCF7, TCL1A, TCN2, TDG, TDRD3, TEAD1, TET2, TEX2, TFAP4, TFF2, TGFB1, TGFBR1, TGFBR3, TGIF2LY, THADA, TICAM2, TIFAB, TIMP1, TIMP2, TIMP4, TIPRL, TJP1, TJP2, TK1, TLE1, TLE3, TLE5, TLK2, TLR5, TLR7, TMEM120A, TMEM266, TNFRSF10B, TNFRSF10D, TNFRSF12A, TNFRSF17, TNFRSF19, TNP1, TOMM22, TOMM34, TOP2A, TOX, TP53RK, TP63, TPD52L2, TPK1, TPM3, TPM4, TPR, TRAF1, TRAF3IP3, TRAFD1, TRAP1, TRAPPC13, TRERF1, TRIM29, TRIO, TRPA1, TRPC6, TRPC7, TRPM2, TRPM4, TSBP1, TSLP, TSN, TSPAN14, TSPAN8, TSPOAP1, TSSK2, TSSK3, TSSK6, TTC3, TTN, TUBA1B, TUBA8, TUBD1, TWIST1, TXNDC12, TXNRD1, TYRO3, UBA1, UBAP2L, UBB, UBC, UBE2Z, UBE3C, UBL5, UCK1, UCN2, UGCG, UGT1A3, UMOD, UQCRFS1, USP1, USP15, USP16, USP2, USP28, USP9X, UTP18, UTS2R, UXT, VAPB, VARS1, VAV3, VCAM1, VCAN, VDAC2, VEGFB, VEGFD, VGLL3, VN1R2, VPS45, VPS9D1, VRK1, VSIG10, VTI1A, WARS2, WASHC5, WDFY4, WDR37, WDR4, WDR7, WDR87, WIF1, WIPF1, WIPF2, WNK4, WNT1, WNT3, WWOX, XCR1, XIAP, XRN1, YBX1, YEATS4, YES1, YME1L1, ZBTB16, ZBTB7A, ZC3H4, ZEB1, ZFAT, ZFP2, ZFP3, ZFP36L1, ZFP69B, ZFX, ZHX1, ZMAT3, ZMYND11, ZNF114, ZNF133, ZNF134, ZNF136, ZNF140, ZNF165, ZNF18, ZNF195, ZNF202, ZNF257, ZNF263, ZNF274, ZNF318, ZNF335, ZNF34, ZNF350, ZNF354A, ZNF367, ZNF385A, ZNF385B, ZNF385C, ZNF396, ZNF398, ZNF440, ZNF446, ZNF449, ZNF497, ZNF524, ZNF559, ZNF569, ZNF572, ZNF577, ZNF595, ZNF607, ZNF611, ZNF649, ZNF668, ZNF671, ZNF684, ZNF70, ZNF80, ZNF83, ZNF831, ZRSR2, ZSCAN1, ZSWIM2, ZXDC
